Paper: PMC4967217 (part 2 of 2)
Source: Rummagene, which extracts columns of genes from supplementary tables. Genes are given as human symbols even where the study used another organism, and not in the table's order.

Column: supp_bgw066_Supplementary_File_1_151127.xlsx-Case4_CHCOSK005-Unnamed_5
Caption: Supplementary Data
Genes (2191): STING1 LRTM2 ARHGAP40 ADGRV1 DHRS7B MRPL38 STK11 RPP25 DHODH APBB1IP AJUBA AMACR ARPP21 KIT SCRN3 ITGAL FASTKD4 TTLL8 TRRAP SLC37A3 MYBPC3 FMO3 ZNF469 TLR4 DCBLD2 LSS LAMA1 OR2W3 ARSH C2CD4D PROKR2 ABCC3 RSRC1 CENPQ LUM CEP63 DGKQ SDF2 CLEC4D DYNC1LI2 B4GALNT1 DNAH6 PCDHGC4 TCAP TTC21A TAS2R31 CFAP69 CYFIP1 GPR31 SPINK6 C6orf118 IFT140 LGR6 C5orf24 HCRTR2 PRDM6 SSMEM1 FGA CCR8 CASKIN1 KIR3DL1 CLASP1 ALPK1 RXFP3 PLAGL2 MICAL2 PREX2 NOTCH2 SLC7A5 PCARE NCOR1 TLR1 RYR1 FAT1 LRP11 UBQLNL NRP2 LOXL4 COL27A1 MPZ LPXN OBSCN SLC17A6 NPHS1 ZGPAT GPR3 OR2A25 PCDHA9 ZNF735 NR6A1 KIF17 ESRP2 GRIN3B FDXR SEMA5B OR9Q2 PLEKHB1 PTPN21 AP2A1 APC2 RHD SRC LVRN MUC5B AFF3 SORCS3 MYT1L TRIM28 FBXO16 OR7G1 ABI1 DST OPLAH ERV3-1 MRM1 RBP3 BANK1 SIPA1L2 DNAH17 DNMT3B C8orf58 DTX1 MELK SHANK1 OR51Q1 LYL1 ADAMTS3 LMAN1L FOXD1 RRBP1 SIX6 ITIH2 SCML4 SRA1 SSB TAT ENDOD1 ALPK2 ADCY1 ADGRB1 RNF148 SYNE1 USP9Y DPH2 RNGTT AJAP1 HTT ZNF460 ACACB ZIC1 PDHA2 MNDA SEMA6B DIAPH1 EPYC FABP3 SGK2 ZNF467 PIK3R6 SERPINI1 EI24 CASZ1 COMP CATSPERD ZFHX3 CCDC40 SACS TAF5L HEPHL1 GFRA1 SOFU1 MARK2 PEG3 NXNL1 COL4A3 PABPC4L OR5AP2 ZSCAN2 OR10A2 GARNL3 PSMD2 TLE4 C6orf58 CDH2 LATS1 SCN4A UNC5C SENP5 ENTHD1 LCE1A ADAM12 MINDY2 SMARCA2 ZFYVE26 SNAI3 CYBB SSC4D NFAT5 DMRT3 RALGAPA2 AGBL5 ISOC2 ROR1 MED23 SRGAP3 BMPR1B COPS9 TRAF1 SULF2 FBXL3 WDFY3 UNC13C ACTB DCAF1 CKAP4 DKK2 OR2S2 C1QTNF6 CASS4 ADAM7 ZNF362 SV2B OR4K5 FEZF2 FAM53A TMTC4 CRIP2 SRPK2 FNIP1 CHCHD6 HLA-A CLASP2 SPIDR ZNF623 C3orf49 UTRN NUDT11 MARCHF9 THSD7B CIMAP1D GH2 SEC31A SLC32A1 SHC1 GPRC5C ADH1C RCE1 RNF138 MUC17 CCDC17 KRT40 RANBP3 PIK3CD SDF2L1 LMX1A ACTR6 OR8K1 ZSCAN10 UQCRC1 BRD1 GTF2H1 SARAF DIO3 C9orf43 AQP8 PLAA ACOX3 OPRM1 AP4B1 LRRC15 FUNDC2 NYAP2 GALNT2 FER1L6 BEST1 NEFH ZNF217 DNAH11 PCDH9 LNPK TMEM86B FFAR3 ATP7B SLC24A5 CDADC1 ABCA12 OR4A47 PKN3 KSR1 ZNF683 ADCY2 SLITRK6 ASTN1 OR6K3 MSS51 SH2B2 NCLN CHMP4A SERPINA9 EPHB2 GDF7 TTC21B NAP1L3 ENTPD3 POU4F3 RNF212 PCDHGA7 TRAF3IP2 SPPL2C GNS DHX16 SPINK8 MTG2 SH3RF3 NOX1 MANBA FAM120C DOK3 CTIF ACSS3 SSH1 M6PR ITIH6 ARL6IP6 ASB5 IGSF22 PSAPL1 SRGAP1 CIITA MTHFD2L IGF2BP1 OSBPL2 CCDC85A EPPK1 PDE1B TSPAN32 SEMA5A CPN2 MSH2 PHLDB2 COG5 CNR2 ISLR2 MAGEL2 DACT1 DDX49 ZNF621 COL4A6 ANKRD62 ROBO2 PSG9 MAPK8IP2 ZNF638 SDHAF2 SNED1 TSPYL6 PSMD5 OR6A2 GLI2 CYP11B1 TMEM158 WDR5 AGTR1 NOLC1 SLC15A5 STAG1 CSHL1 KRAS CDYL OSBPL7 ITGAD OTOP2 PKNOX2 AGPAT4 CCDC74B FMOD HOXA9 SAMD9 IL12A CPN1 ZNF655 UBE4B PDGFRA MAP3K1 MUCL3 FGF14 NLRP8 APC DGKI GPR4 REG1A TCF15 CCSER1 TMEM145 SCN10A TMEM255B STK10 KHDRBS2 EPHA7 BOD1 SLC16A10 SLC12A4 SPATA31E1 SECTM1 GPR161 LAMA5 SPTBN5 KSR2 DNAH2 CMSS1 DUT MPHOSPH10 MPDZ PUM1 NARS2 PDZRN3 CCM2 RIC1 NCAN DPYD F13A1 HS3ST4 GABRB3 OR11H4 SLIT3 ZNF407 FBXO25 ADGRF1 QNG1 PADI3 GABRB2 ZBTB48 OR52L1 TIGD6 EME1 COPA PHF8 PEG10 OR52A1 FAM20C ELMOD3 CD3D TUBB1 KIRREL3 MYO1H CTSL OCA2 CHST14 TGFBR3 ATP2A3 PARP1 FBXW2 ZSWIM6 CAMTA2 TRIM74 PHACTR1 SMOC1 TNFSF13B TSNARE1 PABPC3 ZNF239 TST ULBP2 ANK3 SLC26A9 AP3D1 AGO3 ARHGAP20 RETREG2 RFX4 TRAK1 GDPD1 PRAG1 KLK6 PKD2L2 SZT2 LRRC3B SUZ12 NAPEPLD ZYG11A GRM1 TYRO3 VPS26B SLC26A5 CDKL1 RUNDC3A ZNF274 TMEM132D PIGS PDLIM7 PTCHD4 NXPH3 CAMK2B BCO1 GOLIM4 ADCY3 KCNA1 CYP2C9 VNN1 VPS13D FER1L5 KCTD8 ENDOV SPATA31D1 SALL3 DMXL2 NUP210L HRG SHOX2 SLC12A3 TEX55 IRF5 ADGRG4 RGS12 ZNF680 KIAA0586 CDCP1 GRID1 NKD2 CFAP52 BRD3 SP100 KCNU1 COL28A1 GORASP2 DCLK1 NDRG2 COL19A1 TLX1 CLEC4C FKBP6 BPIFA1 SHISA3 DMBT1 LEMD3 WDR73 EEF1D ATP2B2 NSMAF BTNL9 GMDS ENPP7 SNX4 SIT1 NUP205 H2AC21 MLYCD NOTCH4 KLHL14 GTF2H3 CADM3 DDHD1 LGI1 ZNF777 NCKAP5L PLCG2 CCDC185 CST4 AFM ARHGEF12 NEDD4L GYPA PYGO2 TSSK6 GAK CMYA5 ABCB4 SYK TRPC4 TNMD KCNQ3 RAG1 SVOPL CAPN14 FCER2 KLHDC7A RICTOR HK3 SLTM TP63 PRKAR2B GPR108 NPR1 NECTIN1 REG3G ZNF433 CDCP2 HCN1 RHPN1 GPRIN3 VWA8 SPATA31F1 LONP2 TKTL2 KCNH6 HNRNPF CACNA2D3 CYGB ECEL1 CENPB MAPKAPK2 SURF2 TCF4 GRINA RGS18 SP8 RBCK1 SPON1 CD5L NQO1 ALG6 PIK3CG SUN2 SLC9B2 TTC7A RRAS2 ADPRS LRR1 OLFM4 AMH UQCRH PHLPP2 TRIM45 HTR7 CCDC141 MUC2 RXRB RHOT2 ULK3 TGM7 ZBTB40 DNER GPATCH1 ASXL2 ZNF292 MYH13 CYP27B1 GGN B4GALNT4 EPHB1 NIPA1 MC1R SFTPD SMG7 FSTL5 FBXO15 TMEM179 MICU2 EIF2B4 S100A2 CSF1 IQGAP1 ZNF215 TMC3 ROPN1 PURA GPR26 OR56B1 PRR27 EXOC3L1 ZNF548 C19orf67 DCSTAMP PDK2 CIAO2B RDH11 LRRC27 CBS CSMD3 XKR5 CACNA1E CCDC85C ADCY9 ACOT6 ARHGEF4 GPR37 ZFYVE21 SEC16A SLC26A1 GLI3 ESYT1 MS4A6A SETD1A HDDC2 RBM26 DGKK CNTNAP1 CCDC102A FAM110D TMEM119 NOL11 NTSR2 TAF4B ITGA9 LAMC1 RRM2 ATMIN PAMR1 LRRC24 ID4 TOP2B ZNF155 UNC79 WNT1 OR1L1 TRA2B TMED3 MYO16 SENP7 SUDS3 SOCS2 CAT PTK6 ARV1 PLEKHA4 USP24 PHIP HHAT SCAND3 CCL21 OVGP1 KLHL15 KANK1 ZNF519 CAND2 BLTP1 KCNH5 OTOGL FFAR4 CROCC CNTN6 ESCO1 PITPNM1 UVSSA ARHGAP23 ACAP2 ADGRG7 CKAP2 GJB1 VSIG2 OR5A2 RSPH10B2 L1CAM MDGA2 MSLN IGFL4 MARCO GLB1L GIMAP5 WDR49 PIEZO1 PRRC2B SLC68A1 DDX54 EIF4A2 ANK2 SACK1B BCAS3 MTPAP PCDHA4 NEK1 MMP3 COL13A1 MDK INSYN2B TENM4 AMBP ARC ANKRD17 MYO18B HYCC1 RPE65 RYR2 KCNH4 PLA2G1B PIK3CB COL23A1 LARP1 TBX19 LRRN2 TAGLN2 APEX1 PKD1L3 NR1I3 CYP4F11 SCN8A MORC1 DOK7 KCNK15 PCDHB16 SEPTIN12 CDC40 SLCO5A1 LIN37 HECW1 CFLAR TGFB2 LRFN2 ABCA4 UBXN8 C19orf47 DCHS2 BPIFA3 HHLA1 CAMKV RAB37 CTTNBP2 EBPL RORB RNF17 TAF8 YTHDC1 CHRM1 HELLS SLC43A2 IFT172 GARIN4 TTLL5 MFN1 CSNK1D MAPK10 AHSP THSD1 IGFN1 NNT ODAPH MXRA5 SMAD9 ERP44 THSD7A C1QTNF9B GSDMB BTBD17 TRIT1 CYB5R4 PRKCG RSRC2 UBE2QL1 TMEM130 EPHA10 SHISA9 ERLIN1 CIB4 FMN2 C1orf198 EPX DOCK10 TXK PIWIL1 SLC25A25 ZNF117 PAPLN KCNH7 KLF15 SLC2A11 CCDC93 ATAD2B AGGF1 LINGO1 FOXO1 CNGB3 TRPV1 RNF145 BMS1 IQSEC1 WSCD2 PLXNB3 SND1 KDM2A HAVCR2 GAB4 FAAP20 KCNE5 NLRP10 EGFLAM BBX MARK1 NT5C3A MMP9 ADH7 FTHL17 TTLL9 MTHFR DDX4 AOPEP EEF1B2 HRNR DNMT3A WDR41 ADNP HOXA11 CCNE1 VPS13C CMAS ATN1 PRKACG SPOCK2 CABP4 FAM24B LYSMD4 INO80D TAS2R16 BNIP1 COL22A1 GPR135 MRGPRD CUBN ATRN CELSR2 TRPM6 PSG6 POGLUT3 HSDL2 TAF1 CORO6 NLRP1 VEPH1 RTL1 LY9 KLF17 ACTG2 WNT9B TRIP4 ZNF541 ARHGAP11A PXDNL SF3B3 TEX44 NPAS3 CEP350 TOR1AIP2 BCKDHB SLC7A2 PEX1 LIM2 SEZ6L TINAGL1 MYH9 KIAA0513 DOCK4 BCL9L NCKAP5 FAT2 SCD RBM15 BIRC7 CDCA2 ZNF333 CCDC62 SLC35B4 SHCBP1L WRNIP1 HECW2 C3orf18 OTOG GCFC2 ZNF497 GSG1 PON1 ITLN1 CYP46A1 EGFR AQR VPS33B CDKL4 TSSK4 CHRNA4 FXYD7 TMEM132E SEMA3D UNC13D NLRP11 N4BP2 ZBTB45 CXCR3 ZNF202 KIF13B TMEM132C TAAR9 ZAN BTNL3 CCDC8 CRHR2 MATN2 FEZ1 KIR2DL3 XG HERC1 DLX1 CPA5 NFS1 LURAP1L TNFRSF19 GPR55 DVL3 R3HCC1 LAMB4 DMRT2 ACOT11 KLK7 TENM2 SNX1 GARIN6 WDR11 EPG5 CYP2J2 CLEC2L MMD2 RAD1 UNC13A RYR3 KIZ FAM149A GABRR2 AFP NEIL1 AP5Z1 CYP3A43 DISP3 NUTM1 COL11A1 RAPGEF2 ANKRD31 PXYLP1 SLAMF6 MAP3K9 NYX TRIM72 NSUN2 CPE ZNF263 MSH4 LRRC4B CDK11B DCAF12L2 OLR1 CPSF3 HES7 MUC16 CWF19L1 DPH7 ZBED2 NADSYN1 TLE2 SPRTN EMX2 FOLR3 MFSD8 SIGLEC1 CLCN1 PLXNA2 ATP2C1 MYOF RABGAP1L ADGRF4 HPSE TMEM132B GRM8 ZNF568 SLC25A12 LPIN3 NIPAL3 BCL11B TECTA ADAM22 GALNTL5 CHD8 CATSPER4 ESYT2 PTPRD CEP57 RUSC1 FAT3 WDR97 CASP9 TRIML2 SPTB CACNA1I TUT4 KCNC4 DZIP1 RNASE10 TARS3 TM4SF18 EPHA5 FRMD5 RTF2 ADSS1 EFS SLC23A1 DDC DLL3 PNPLA5 NOS1 CSF3R FBXW5 ARHGAP33 PCDHGA1 MAP4K5 TFPI IQSEC2 MUC19 ZNF608 CACNA1C TMEM11 SASH1 RPS19 POLD3 OXER1 FMO4 RASL10B HEYL OR4E2 IMPA1 GOLGA3 F8 HNRNPDL TRAF5 NFKBIZ PLEKHG6 CCP110 COL15A1 PIGW RTN1 CNTLN MAN1C1 FAT4 CKB TUSC1 TKT KCNG2 PKP2 LAIR1 TRAF4 DUSP16 ALDH1A2 PEX2 POU4F2 IGSF21 KDM5B SLC6A17 CC2D2A TTC39A PRKAG3 NOX5 ADAM20 GNPTAB LETMD1 RORC TAF2 PLEKHM3 KCNB1 NID1 CHST12 SLC12A2 CTSK SNAP29 ABCA13 CDCA4 JPH1 PROSER3 TBC1D9B XIRP1 CNN1 FGF4 DNAJC6 INCENP VDR OSBP2 CBX5 NRXN3 PCDH10 NOS3 HINT1 TROAP BICD1 SLITRK5 ZNF503 EYA3 CDH23 OR1F1 HEATR5B ZXDA SPMIP8 TRAF3IP3 TTC34 TADA3 PIAS1 FGFBP1 TNRC18 MORC2 STAB1 ABCG4 CAPN13 CELSR1 BLOC1S2 FOSL1 SLC15A1 PADI1 FRYL OR2T12 TRAP1 PLCH2 TRHDE KCP EPHA6 DCAF4 SGCA ABLIM1 REEP6 SPRY1 ZNF679 NR2E1 RELN PATZ1 TEX11 TCEAL4 KIF11 IRS2 ABCC2 SOST DUOX2 HOXD13 HDAC9 PSMD1 SUN3 OR13F1 ARL13B FAM184B SLC17A3 ADCY10 NPAS4 AR CCDC82 C8B COL5A1 ZFP64 RAPGEF5 ACVR2A LANCL2 AXIN1 MUC13 CD163 SPEN CCDC51 MYO9A DRG2 TRIM36 GEM TET2 MEOX1 HSD11B2 GYG2 ENAM RAB6D PPIL2 FARSA PLEKHG4 RPS24 VSIG10L SERPINB9 SH3GL3 CFHR5 XIRP2 MYADML2 RASGRP1 AGO1 ALKBH4 SELENBP1 SLCO6A1 C6orf163 B3GLCT KCND3 NAGS ANKRD36B PLAUR CLCA2 USP32 ARFGEF1 KIF2B FNDC7 DISP2 MOGS NF1 RTL5 CPAMD8 SLC25A19 IL40 SACK1A GRID2 STOML1 PRUNE2 ANOS1 ABCA2 MUC4 CACNA1A SYTL2 DBNL TBATA TAL1 NUP210 RTP2 ZNF142 PKD1L1 ZSCAN29 NOS2 KDR PCSK2 TBX10 SYCE1 PTPRF PTPRR SLC27A6 SEC14L5 CNOT12 DOCK9 ITGA10 TLN2 RAPSN CCDC13 ELL3 PPP1R15B RTEL1 PPP6C TMPRSS11B COPB1 OR5H15 DPH6 TAF1C ACTC1 CD2BP2 LTBP4 SEPTIN1 RPLP0 OR51G2 CHAF1A NEDD9 RNF180 NEB SLC16A6 UNC5A ZNF208 SDC2 CNTN1 STAT6 OR4D11 CD69 TOP1MT HORMAD1 PTGFRN MYPN CYB5D1 RPL4 COPG2 RNF32 ADAMTS16 IQSEC3 NRIP1 MYO1E MFAP1 IZUMO2 ARHGAP31 ENPP2 ALPK3 EFCAB5 KIAA1549L CATSPERB ZNF174 ADAMTSL1 ANKRD34B RRP12 HOXA3 ZBTB16 MLPH DSEL SAXO2 TRPM8 ADRA2C MRC2 HEATR4 AHDC1 TUBA3E MEN1 ARMC5 NLE1 GOLGB1 INTS6 AKR1C2 TSLIG3A L1TD1 TG CSMD2 TSPAN3 MMP1 C2CD4B KRTAP2-4 MYO10 REEP2 COL6A5 PGAP4 HEATR1 OR4K13 YES1 AMER3 MROH2B IHH NXPH1 SALL4 TERF2 CNGA3 DLGAP3 GPC4 ZNF678 TSHZ3 KDM4C CYP39A1 MAGEC1 SPG11 FOXB2 BAG3 SSC5D SNRPA1 MAGEB4 INPP5A SLC29A2 KERA DSPP PTPRU PARD3 SERPINB12 PYGO1 PGF PXMP4 ZNF23 WDR3 IFT81 KRT5 PDE11A CPNE9 MTRR SULF1 SPRY2 TMEM131L PTPN3 LIPF OR1L4 ERAS AICDA OGDHL PLXNA4 GDF9 MYOM2 CFAP43 TP53 C5 AMPD1 RGS9 TSGA13 FAM47A TTBK2 RBM33 BCOR COL9A2 NCAM1 FKBP5 KIAA1217 PTPRS CC2D2B MYO5B CARD14 ZDHHC20 SLC52A2 SLCO1B1 BPTF DGKD PCDHGB3 GJC2 ACTL7B GRAMD1B TEX15 ZNF598 CLOCK GRIK3 GNL3 LOXHD1 PTPRT FCGBP RNF182 SKIC2 SOD3 ASIC4 ENPEP AMIGO2 GPATCH8 COL8A1 OR8A1 PLPP2 MGAT3 KRTAP17-1 OR4S1 PGR PCDHB3 NEIL3 VKORC1 CCAR2 TOGARAM2 MIIP FBF1 APOB NFATC2IP BHLHA9 TUBD1 NRTN MBD5 AFDN UGT2B28 WIPI1 IMPG1 EXPH5 NUMA1 TBCE MPO MACF1 HEATR6 CHIA BPIFC DPP10 ZDBF2 MAST4 AKAP13 SREBF1 DLGAP2 TBC1D13 SYNPO2L POLR3A SNX29 ZBP1 MVB12B ACTR3 SGCG PSMC1 ZNF599 ETV3L GRM2 MET MAP3K11 FOXE3 LMTK2 PCLO AMDHD2 CARMIL2 ATP9A GNAQ PIP5KL1 ZMYM5 SPEG RADIL GTSE1 CALCB FAM181A OR5D16 PPP1R36 ZNF713 CFAP206 DACT2 TMEM51 OSBPL10 KLHDC3 COG6 PLCL1 PRPF39 ANTXR1 KIF15 PPM1G GPR62 WNK4 ADAM18 CHMP2A APBB3 ARID1A BICRA GAB1 VWF MTNR1B CRACR2A DNTTIP2 POU3F2 MRGPRX4 PRICKLE1 TMEM116 DNAH7 DIAPH2 GLB1L3 ASH1L TRPM7 ANLN ARID4A PRDM1 DYSF NAV3 MAMLD1 SELPLG SIPA1L1 ACACA IGSF8 PRR35 LGSN KANSL2 BRSK1 SALL1 MAB21L1 DAAM2 SPTAN1 CNOT3 THBD EEF2K ALDH1L2 LRIT2 KCNS3 OR2AT4 MASP1 PSMC2 GRIA1 CNTNAP5 PI4KB NUDT19 EPN1 USP19 CAMSAP3 VWDE CHSY3 H2BC26 XCR1 PTCH2 IRF6 SLA CDC23 MAZ AMFR ATG9B TNK2 LYVE1 MYO3B LRRIQ1 ZNF365 DICER1 OSBPL8 STMN2 RALY ARHGEF17 NR2F1 PKD1L2 FRMPD3 ELOVL6 PPIE FRMD4A FLRT1 TTN COL7A1 KRT6B TMEM150A LRRC23 COL5A3 NCAM2 NIBAN1 CHD7 SPHKAP ATP1A2 PLOD2 ABCA1 CAST PLBD2 TMEM143 PMVK STX12 CSPG5 TPRG1L SYNPO FOXI3 CASKIN2 AK8 GPC5 NPC1L1 VSIG4 LRTM3 AP1B1 CNTN4 HHIPL1 ACP7 ZBTB8B CABP1 RPRD2 DOK2 NISCH PREP CDH22 IFT38 KIAA2013 NSMF ADGRA2 PCDH7 NLRP6 RACGAP1 PLK3 ZDHHC1 PCDH8 SLC67A1 TPR TAF1L MANEAL FOXS1 TNFAIP2 PPM1N NR3C2 CCDC154 FLT3LG HIPK3 CDK5 MGA OR1M1 CEP290 WDFY4 FTH1 SCN11A ZNF34 FBXL17 DTHD1 TRIO DNAJC13 CDKN2A ZFPM2 BOC PLPPR3 WNT11 MAGEC3 PPP1R14A CREB3L3 KTI12 CRMP1 ZDHHC19 FN1 KAT7 OAS2 DSTYK CCDC88B DSCAML1 TMC5 LPA KDM2B DMBX1 XPR1 TET3 TENT4B MAP1B DPP6 SRF SIN3B MLH3 ZNF423 C1orf94 ABCB5 C1R ADAMTSL3 PARP15 NFKB1 SYT14 STARD13 LCAT CLVS1 PZP AJM1 FBN2 TUBA3C DDI1 CES2 VILL EMILIN1 PRIM2 PDZD2 UBAP1 ALG13 KLF5 WDR87 GAS2 NLRP12 OR10H5 ELAVL2 PCDH11Y SLC19A3 ESR2 GCN1 TOMM40L CHRNA1 IGSF10 UBE2Z ZNF764 NRG1 FYB2 LMX1B SLC1A3 OR56A4 SLC46A1 HCLS1 INSRR LAMA2 CCDC69 PTPA LIN9 SLC34A2 PTPRC CACNA1F PIK3R4 LRRD1 MYO6 RALB PASD1 SNX2 SLC12A1 DGKH CYP4F2 ADAMTS13 RECK ARFGEF3 CCDC157 SRRM2 DCD CILP2 PCDHGB2 AADACL2 PWWP2A PALM2AKAP2 CSMD1 WDPCP MST1 LRP2 SHH RNF150 UBE3C TTC16 DCAF8L2 ELMO3 KHK OR2B6 PADI2 TCHHL1 SIMC1 CPA1 RUSC2 CCAR1 AGAP2 RPN1 WFIKKN2 MED6 SACM1L MMP16 BRS3 OR8U1 DECR2 FA2H THNSL2 FHOD3 DYRK2 NAGLU TAAR8 COL6A3 EPHB6 ZPLD1 BNC2 CDCA5 ZCCHC24 TNIP2 MAD1L1 MDN1 SLC34A3 ADGRB2 SOX3 LRRN4 SCRIB PTPN5 GABBR2 PRDM15 TMED4 FGD4 ROBO4 BEST4 MROH8 GRM3 CDC14A ITPR1 USP28 PTGR2 UTP15 DPPA2 CALHM4 CARD11 RBM28 NAAA TMEFF1 HERC2 KMT2E PTPN13 DGCR6L AKAP12 KCTD7 UNC45A ERN2 MEGF11 LTBP2 BCHE S1PR3 NCOA5 ZNF521 NOP56 MPZL1 LCE1D TEAD3 SORL1 HMCN1 DENND4B OR51L1 ASPHD1 MKI67 DIMT1 NRCAM HSPG2 FAM181B OR1L3 CFAP65 TMX3 EYA4 MYRIP PRDM13 TGFBRAP1 U2AF2 TIE1 HTR3E FREM1 NACA NUDT14 RNH1 ARHGAP39 TMEM125 SCN3A MYH7 CPD GALNT9 HAPLN1 FRZB KRTAP3-2 NCOR2 SECISBP2L MOCS1 RASA1 DOCK3 SBF1 CCT2 MALRD1 EVPL JPH4 GLRA3 KNDC1 PCDH1 OXCT2 SPTA1 KIF12 SLC2A7 CADPS2 GARRE1 ARFRP1 HSPA4L CCDC88C FNBP4 TUT1 FOXI2 SRSF2 PPP1R3D FAM3B ZDHHC8 AKAP1 CNKSR2 QSOX2 CLCN3 ABHD13 CENPF ARHGAP18 C2orf80 ZNF646 EFCC1 GARIN3 CCT8L2 NLRP14 SLC17A7 ADAMTS20 UMOD RHBG NTNG1 RUBCN PRDM4 PDE8B SLC4A1AP CA7 LRP1B ATP1A3 SS18 FAM221B NTRK2 CNBD1 RIMS4 WDR27 C16orf96 GARIN5A CCDC33 C12orf42 SEC14L3 ZC3H7A FPR3 COL26A1 HECTD4 MINK1 USP1 SLC52A3 DIS3L2 TMEM94 SVEP1 SNTB1 MYO7A SCFD2 DOCK7 MYOZ1 TSPAN18 ABHD17A TRIB3 CEP164 SRRM4 NPEPL1 PCDH20 ZFP2 LLGL2 SLC1A6 VAX2 ZNF471 FAP ACLY MGAM RGMA SLC22A17 PANK1 HS3ST3B1 ZNF804B CYP19A1 AKAP3 MCF2L SPTY2D1 DCAF8L1 SLC27A4 ZBBX NRAP SLC9A9 TRMT61B HIP1 TOPAZ1 TPO JMY WDR70 GPRIN1 PPM1H IFT88 NSD1 SPRED2 SUPV3L1 EDN3 NR5A2 PLAG1 OR10S1 TULP2 ASXL3 TBX4 TPTE2 ANK1 NFASC TLN1 DCTN1 OR1L6 SORCS2 SLC1A2 FUT7 TBC1D16 YY1AP1 SPMIP5 PDE3A KRTAP4-11 CDK5RAP1 USP36 MYH8 SUV39H1 LRRC28 FBXW7 FHIP2B CFAP410 XRN1 EXOC6B BRDT DSG4 SLC7A6 SLITRK3 METTL6 SFMBT1 FFAR1 NRDE2 NAGPA DNAH10 GARIN1B ZNF671 ELP4 SLFN13 VIPAS39 SLC22A2 KALRN DNAJC25 RASSF7 ARHGAP22 SLC6A5 KIF26A HEPH ATG4B KCNH2 NFATC3 ZC3H3 SLC49A4 OR6F1 SLC18A3 HLA-DQA2 RBP1 OR4K14 SPHK2 SHOC1 MAP1S GABRA4 FBXL2 ZNF221 MID2 RP1L1 CST9L ZFYVE16 TDRD5 PROSER2 TEX10 HS3ST2 TANK HPS1 KRTAP19-6 CPEB4 NSG2 GRIN2C APOBR GDPD3 PHF13 MYO5C RXFP1 CIDEB PHF14 ANKRD13C GBA2 CREB3L2 NKX6-2 DUSP15 SHPK NOX4 PNLDC1 NELL2 GNAL FLT3 JMJD8 RFTN1 SLC38A1 POLR1A KIFC3 CHRD MAPK4 NDE1 BPIFB6 ZNF438 C14orf132 SYNJ2 TNS1 STXBP5L RGN NHLRC2 C1orf146 IGSF11 CCR3

Column: supp_bgw066_Supplementary_File_1_151127.xlsx-Control_1_CHCLO001-Unnamed_5
Caption: Supplementary Data
Genes (45): FGFR2 GPR32 SH2D4A SPIN1 SPMIP9 SCCPDH UAP1L1 VMA21 EPHA8 TRPC4AP SBF2 IRF2 SPDYC GRIN3B FSIP2 TPT1 KRAS SOD3 RAF1 ADAM18 LILRA4 SMARCB1 OGDHL COX7A1 DCLK1 PLEKHG6 COL20A1 EPB41L5 SLC31A1 SBF1 PRSS50 MPP3 TNC TRIM56 SYNM SCP2D1 GRHL2 REG1B GRIK5 CNOT2 FCHO1 STX11 AHNAK2 HDGF DHRS7B

Column: supp_bgw066_Supplementary_File_1_151127.xlsx-Control_2_CHCLO002-Unnamed_5
Caption: Supplementary Data
Genes (50): IRS1 MAP3K14 PRDM14 FAM47B CFAP410 ALPK3 TENM2 ZNF841 AGR2 IQSEC3 PSMC5 OBSCN SMAD4 STRA8 THEM5 NLRP7 SZT2 CPT2 ASPA AHCYL1 ZNF831 MAP1LC3C CTNNA2 SEC16B RSL1D1 CNTN1 MYO3A ADGRL2 KRT222 KRAS RALYL HK1 SCN1A ERMAP SLAMF1 MMP27 DLG2 DSCAML1 IFT140 NGLY1 NSD1 ARHGEF40 TP53 ARMH4 ZMYND8 ANAPC2 LINGO4 HECW1 MST1R EARS2

Column: supp_bgw066_Supplementary_File_1_151127.xlsx-Control_3_CHCLO003-Unnamed_5
Caption: Supplementary Data
Genes (39): TOR3A SEZ6L SLC5A1 CACNA1E GBGT1 PLXNB2 TRA2B MYO5B ZC3H7A ZBTB18 CATSPERQ SMG1 TMC8 HEATR6 TOGARAM2 PRDM11 CACNA1C EIF4E1B UTP14A ARID1A BAP1 MYO18A ZNF566 CD163L1 MAPK4 DEDD2 KIF16B TMEM135 TGFBR2 MAP2K3 TAB3 RYR2 MYH6 MYO9B ZC3H4 CNTRL XK SLC2A8 TAF1L

Column: supp_bgw066_Supplementary_File_1_151127.xlsx-Control_4_CHCLO004-Unnamed_5
Caption: Supplementary Data
Genes (60): ZBTB40 STIM1 PHLDB1 DOCK7 RIMBP2 RFWD3 RETSAT BEST3 ITGA9 NPR3 BMP15 JAM3 PLXNC1 DNMT3A SP8 ARID2 ANKRD50 CACNA1I HDC SIK2 COL11A2 SMAD4 TMTC3 HOXB6 KDM2B TP53 PLXNB1 PNMA1 CD300A IVNS1ABP LBX2 BCOR YBX1 POTEE CTSF DNAH7 SIRT6 LEPR CD38 ARHGAP45 COL6A6 MUC16 C19orf81 SEMA5A NSMF NCKAP1 ACSM2A ABCG4 ZC3HC1 HTR4 KRAS ATG2A MDGA1 ZNF667 PCDHB13 RELN GAR1 GYS2 NR5A1 UGT2B10

Column: supp_bgw066_Supplementary_File_1_151127.xlsx-Control_5_CHCEO008-Unnamed_5
Caption: Supplementary Data
Genes (35): SAMD1 AKR7A2 CCDC178 ZNF516 ZSCAN20 LIPI KIAA0825 MTF2 CHMP4A IQCE HIBADH IGFN1 EDRF1 ARRDC4 RIC8A MIDN OR10P1 ZNF493 NUP214 VPS18 TJAP1 TFAM NLGN4Y ADAMTSL1 TMEM132C CDK3 MYO5A KMT2C PAAF1 NF1 PIK3CA CHAC2 SMAD4 HRNR ARID1A

Column: supp_bgw066_Supplementary_File_1_151127.xlsx-Control_6_CHCEO009-Unnamed_5
Caption: Supplementary Data
Genes (41): SBK2 DOT1L GRID1 RSF1 SEC24B PCDHA7 KCNU1 CCIN SMTN USP34 PKD1 OR51G2 CDHR2 NFXL1 BRSK1 APC DUSP9 NCKAP5 CRYBG3 MRPL39 ABCC5 CNTN6 ANKRD62 STIM2 TEX15 FBN3 KRAS JUN RBM19 GRM1 GLB1L3 SMAD4 TLR4 KCNJ5 HOXC10 OR2T2 KCNB2 FBXW7 KCNN1 NIPBL LRRIQ4

Column: supp_bgw066_Supplementary_File_1_151127.xlsx-Control_7_CHCEO010-Unnamed_5
Caption: Supplementary Data
Genes (76): PCDHB6 PHTF2 ILKAP TNPO2 CD163L1 PIK3CG RBBP6 DNAJC6 ITIH6 CBY2 DNAH17 ZBTB44 DUSP16 LSG1 STAP1 SH3GL3 TP53 BMPR2 AIFM1 SLC16A9 ANKZF1 FIRRM EPAS1 HNRNPM PRR19 SLF2 SAXO4 DISP3 EXOC3L4 SMAD4 AXIN1 DKK2 PDS5A ARNT FMO1 ADGRG4 SLC25A12 TRIM35 CCDC120 TNNT3 NDUFV2 SSC5D EPCIP ELF3 STBD1 MIDEAS KMO TGFBR2 IHH PSG5 PTPN23 RIN3 TDP1 CRYBG2 MTDH TCAF2 HARS1 MORN1 ZNF197 RPAP2 NKX2-4 KLHDC4 GEMIN8 PRR12 ADAMTS2 KRT34 ANGPTL4 CHD6 ESRRB MDGA2 SCD5 DLX5 HMCN1 FLNC DPRX GFRA1

Column: bgw066.nxml--Gene_symbol
Caption: of the printing workers’ cholangiocarcinoma had amino acid-altering mutations in two to six genes (**Table 3**)  Identified mutations in commonly mutated genes in BTCCOSMIC v74TP53KRASCDKN2AMLL3ARID1AIDH1BAP1SMAD4AXIN1CTNNB1GNASPBRM1PIK3CAERBB3ATMBRAFFBXW7ZNF521TERTIDH2
Genes (20): ZNF521 SMAD4 IDH2 CDKN2A PBRM1 FBXW7 BRAF AXIN1 TP53 IDH1 ATM ARID1A GNAS PIK3CA ERBB3 BAP1 KMT2C KRAS CTNNB1 TERT
